Paper: PMC11880102 (part 1 of 2)
Gene lists read by software from the paper's tables and supplementary files (Rummagene). Names were converted to human gene symbols, whatever the organism studied; row order is not kept.

Column: 12035_2024_4532_MOESM1_ESM.xlsx-Up-Gene_ID
Genes (700): KCTD19, MYOM2, SPMIP5, SORCS2, ACVR1C, FREM1, NCALD, MTUS2, RFLNA, TLR5, NTNG1, GSTT2, SESN3, NFIB, PGA5, SLC22A31, GJB2, CYTIP, NBPF10, TGM3, RHOU, AKR1C2, CHST13, ANGPTL5, CIMIP6, BMP6, BAZ2B, KY, SACK1C, SLC47A2, CNTN5, FAM43B, CST6, APLN, GPR88, CGB7, CD24, MMP7, NDNF, ARC, ST6GALNAC5, STON2, IQSEC3, HGFAC, COL17A1, PSG2, B4GALNT3, RTN4RL1, ADCY7, TMEM100, NBPF19, RSPH6A, GSG1, IGFL2, HOXD4, COL21A1, FNDC1, CGB3, GREB1, KCNA7, MYO18B, MFAP5, FAM181B, KSR2, MAGEC2, C12orf56, MCHR1, NDP, LSP1, IL16, COL14A1, SLC26A7, SHE, BNC1, DLEU7, STAC2, NDST1, CCL26, COL25A1, LRRC17, CH25H, C1QTNF12, CLEC2B, LRRN4CL, BEND5, CFAP141, ELAPOR2, WNT9A, CYRIA, C1QTNF3, ALK, DOCK3, EDN3, EBF1, DLGAP1, PEG3, TSHZ2, PRDM16, PCDHA12, KDR, PTGER2, CXCL6, NTSR1, BAALC, TMEM132D, GNG2, HOPX, RSPO3, ENTREP1, SFRP2, SAMD3, PRSS51, NECAB1, MALL, CRIP1, ZNF185, HKDC1, CFAP251, LRFN5, DQX1, GALNT16, SLC35F2, COMP, L1TD1, EMX2, COL8A2, ENPP6, NRXN2, SIGLEC10, SCIN, REM1, IL13RA2, TMPRSS15, KRT14, CPNE4, KCNK9, PPL, F13A1, SLC26A8, OR4F21, GJB3, RASEF, BEST2, PLCL1, PARP10, SUSD4, PAX9, PLAC1, LRRIQ1, DMAC2L, FRMD3, KBTBD11, NAT16, PROM2, ABCC2, ZNF608, CIDEB, PAX6, MB, BRINP2, COL6A6, CLEC2A, ADRA2A, GRWD1, CHRNA9, HOXA3, C10orf90, BEX5, MYRIP, PTPRE, TNFSF4, LTC4S, LGR5, RHBDL3, BCHE, LDLRAD4, CD22, GOLGA8F, PDGFB, TSGA10IP, STX1A, ZMAT4, RCSD1, SYT7, CXCL14, ABTB3, RETREG1, COL22A1, KRTAP3-3, CAMK2B, RPTN, CAVIN4, SHISAL1, ST8SIA5, PRIMA1, SSMEM1, HPGD, CYYR1, LPP, NFATC2, ECSCR, MSANTD3-TMEFF1, RASGRP3, CD68, GSTT2B, THBD, IFNLR1, NKX2-2, KIAA1671, ANXA8, ENPP1, ZNF556, GAD1, P2RY6, MYO16, IRX1, PECAM1, GALNT9, NKX2-6, ANK3, FGFBP3, ADRA2C, PTPRB, RFTN2, CMKLR1, QPCT, PXDNL, C1orf94, APELA, TNFRSF1B, SOBP, TSPAN1, ANKRD23, IL34, GAL3ST3, NGEF, TRAF2, ISLR, KCNJ15, TNXB, XPNPEP2, OGN, IGFBP1, P2RX7, RNF112, BEGAIN, PODXL, EMCN, KCNIP1, PSG4, TACR1, SEZ6L, MEGF10, PITPNM3, SMIM45, ZNF121, ANGPT4, PCOLCE2, SEMA3G, MC4R, RAET1G, PCSK9, TRIM55, ASB2, ALDH3A1, CCDC185, DUOX2, PTGDS, CEP250, STEAP3, SCUBE1, CCDC144A, CNTNAP2, EPGN, CD93, PPP1R3C, RAP1GAP2, PLCH1, WNT4, GPR68, ADAM28, SLC7A9, CGB5, CXCL2, CDKL1, SLC39A2, GABRA5, SCX, GBP5, NR3C2, PHACTR3, LHFPL3, ARID3A, HHIPL2, MYH15, INSC, NTRK3, CACNB4, PCSK2, ITGB2, EPYC, SERPINE2, CCN5, CYP19A1, CLEC12A, EFHC2, KCNN4, SPTBN5, AKR1C3, PPP1R14C, ETV1, AFF2, OTOA, CYTL1, PSTPIP1, HOXD1, DST, SOST, VSNL1, CLGN, CHODL, HOXD8, GYPE, PTPN22, PHEX, TFEC, HAND2, KRT4, SLC16A9, KRTAP1-1, PGF, EGLN3, LAMA5, MARVELD3, AQP7, VAV3, HOMER2, IRF6, DGKG, LHX2, MAP3K7CL, MPV17L, CAPS, KIAA1217, CDH10, MUSK, HOXC8, FLG2, UTP14C, IGSF10, KCNB1, GZMM, GLIPR1L1, VCAM1, OPCML, MT1A, HLF, B3GALT5, FAM149A, MAN1C1, FGFR2, CNIH3, RGS16, ACTC1, ERG, CLCN4, HSPB7, LMO3, TRIM9, RXFP1, FRMPD1, PTX3, ADCYAP1, PITX2, LNX1, GZMB, SERINC4, EN1, PDE10A, NRN1, ANK2, TLE2, KCNJ12, TCF21, OTOGL, FIGNL2, INSYN2B, MMP28, GOLGA8G, MEOX2, ST8SIA2, DRP2, MYOM3, GP6, SGCG, ST8SIA1, NOTCH2NLA, PDYN, MT1M, DLK1, CRYBG1, NSG2, HOXB6, NGFR, FOXD4L4, TSPAN33, TRIM54, PGA3, SP9, TRIL, CD300C, ERBB4, FZD8, ST8SIA4, NPR1, SLC14A2, HPD, GRM4, FHAD1, WDFY4, HOXD9, TLE3, SLCO2A1, EPB41L4A, ESYT3, ST18, TMPRSS5, RNF144A, SLC1A3, MEFV, HLA-DPB1, SNED1, CGB1, SOHLH2, HCK, PCSK1, TRH, TMEFF2, MYH4, SGCA, HOXB4, IL20RB, APOBEC3H, HOXC6, GRK1, ARHGEF10L, DIRAS2, PPFIA4, ABCA6, HCN1, NECTIN4, HAS2, TNFSF9, NCAM1, RSPO4, NEO1, TNRC6C, PPP1R10, TMEM158, COL23A1, CD70, RBFOX3, HYPK, VXN, CLDN9, ASIP, PLEKHG7, LINC02798, FER1L6, CR1L, ANGPTL4, KPRP, PRLR, CRIP3, CLDN11, PYGM, TIPE3, CXorf58, KCNMB1, CPE, C11orf87, ACAN, CGB2, FGF10, NMUR1, TENM3, ZNF536, CDH8, CRACDL, PCP4, ZNF497, PCDH17, GAL, NT5E, EPN3, HAPLN1, FAM13C, HEPH, MYH13, C11orf96, CLEC2L, STON1-GTF2A1L, RPRM, BDKRB1, RIMS2, HOXB7, PLXNA4, OSBP2, TNFRSF11A, PTPN20, CACNG4, PTPRN, CCDC141, RGS20, NDST3, ERICH2, TMEM265, EGFL6, OLFML1, AKR1C1, GRP, LMX1B, PGA4, P2RY1, IGSF9B, LEFTY2, PHYHIPL, FGF8, ANKRD22, BMERB1, CNGA3, IGFALS, PCDH19, IL17RD, ANKRD9, HOXB3, PCDHAC2, ELOVL2, FGF18, CUBN, INSYN2A, CRYM, HYAL4, MN1, ATP6V1C2, IGSF5, PCDHGC5, NOG, CGB8, VCAN, CFAP99, CLVS2, HOXB2, C3orf80, HOXC4, CRLF1, LTBP1, USHBP1, BEAN1, PDE7B, TLX2, SRGAP3, FGF9, SSTR5, LANCL3, CFAP95, S100P, APLNR, SIGLEC15, SPTLC3, POU3F2, LINGO1, LRRC8B, MYH1, KRTAP4-7, TMEM200C, FPR1, GSTA1, PDK4, ADAMTSL1, ENTPD8, CACNA1G, ADCY8, TGFBI, TMEM233, DGKB, FOXP2, SPSB4, HOXC5, ADCY2, CADPS, APOA1, NPAS3, IL22RA1, AFP, FOXD1, KLF17, TAFA5, KCNA4, KCNJ6, CHRNA7, ADAMTS8, GAP43, IL31RA, SMOC1, CRABP1, ASPA, TNNC2, MMP13, DOK5, PEX5L, LRRC15, MFRP, SAPCD1, LCE1F, SIPA1L2, C5AR2, TTBK1, PCYT1B, GNG8, DRICH1, MLXIPL, DOK7, OMD, ADAMTSL3, HLA-DMB, NPTX1, CYP1B1, RANBP3L, SCN2B, GALNT13, ACER1, CABP1, KRTAP16-1, CASQ2, BCL11B, PDZK1IP1, FGL2, LAMB4, CHI3L1, TIAM1, MYH2, BMPR1B, TENM2, CREG2, EBF2, DRAXIN, SAXO1, SLC38A5, HOXA2, SRMS, HOXB5, MAFB, LHX8, RAET1E, B3GALT2, CTNND2, VSTM2L, ADD2, KCNF1, SLITRK5, RFX8, GALNT17, XG, G0S2, CRH, AP1M2, TRIM39-RPP21, MBL2, CST1, KCNQ3, AK4, GABRQ, EPB41L4B, CACNB2, DPT, CHRFAM7A, RBP1, ATP6V1B1, CD28, ZDHHC15, HTR2A, TBXAS1, PAQR6, DKK2, FGF13, NOVA1, HOXD3, RIPK4, DUOXA1, GLDN, CD38, DNER, CLEC14A, IL21R, TREH, EML6, WNT16, DIRAS3, MYBPH

Column: 12035_2024_4532_MOESM2_ESM.xlsx-Full-converted_alias
Genes (1838): CDV3, GSTO1, ITPA, FSIP2, ESYT1, P4HA2, USO1, PKM, SLC25A5, ABCE1, NFKBIE, SF3B2, TUBA4A, FARSA, UBQLN1, SYPL1, CTNNB1, LRPPRC, MTCH1, STMN4, RTCB, SLC25A3, LRRC59, SLC39A7, FLII, DHRS13, GLUD1, NENF, NEDD8, TXNRD3, TMSB4Y, ERP44, JPH3, NSF, EPS8, EPRS1, SCCPDH, HNRNPA3, CNPY3, TUBB2A, TF, DAB2, PPP2CA, MPI, SEPTIN8, CSRP1, ACTL6A, TPM1, PDHA1, SRSF3, IFITM2, GTF2F2, PIN4, RBBP4, COL8A1, GNAI2, COL2A1, FAM120A, PSMC3, TTR, RBMS1, SNX6, RAB14, TBCE, STK10, UBXN1, VDAC2, HNRNPM, PTBP1, ALDH1A1, DYNLRB2, GART, RASA1, KRT1, FASN, S100A10, PSMA1, EDF1, PAPOLB, FDXR, GDI1, PRRC1, PGM3, PEPD, REXO2, KDM5C, ESYT2, FAF2, SRP68, TMEM119, EIF3I, KRT14, UQCRC2, TRIP6, CAT, ACSL3, FZD7, ATP2B1, CDH11, TBCD, CNTNAP1, ALB, CBX1, CACYBP, RRAS, FBLN1, ALDH7A1, SH3GLB1, UCHL3, ACTN1, BPGM, SRP72, CTNNA2, FXR1, PSMB1, CORO1C, GNAS, COL6A1, NUDCD2, ECE1, ERP29, VPS29, FZD2, HSPB7, APMAP, VAMP2, C4A, TM9SF4, NUDT9, NEK7, LOX, CERCAM, SLC39A14, DYNC1H1, UBE2V2, PSMB8, EIF4G2, SOD2, TPP1, EIF2S1, STAM2, PALLD, DPM1, COL6A3, CALM3, COX4I1, VAPA, EIF4G1, DYNC1LI1, MAT2A, TMX3, NPEPPS, TKT, YIPF5, RPL36AL, PRKAG2, GSN, RPL17-C18orf32, ZCCHC14, LTF, TRAP1, LDHB, PRDM1, SCFD1, SCRN1, RTKN2, HSPA1A, RPL18, KRAS, TCEA2, ACTR1B, GPNMB, WASF2, EIF6, CRTAP, MAP2K5, ABCD4, SUMF2, THBS2, ITGB8, SEC62, PEBP1, DDX39B, RPL36, EIF3L, CSDE1, PSMA6, CHMP1A, PDLIM1, MEAK7, REEP5, CD81, ETHE1, ATP5MF, SMS, PFN2, MAT1A, MOB1A, ENOPH1, EEF1B2, UQCRC1, SERBP1, SRP14, ARF1, MARS1, DDAH2, THY1, CCS, HSPA8, GOLGB1, NME1-NME2, CUL1, TJP1, SPTBN4, DNAH2, ALDOA, UCHL1, CCT6B, PLEC, PDCD6, RPS3, CAPNS1, EZR, RACK1, LAMA4, FAM3C, SKP1, HSD17B4, RPL23, IMPDH1, WFS1, MOGS, TTLL12, AGA, GGH, EHD3, HNRNPH3, ITGB1, H2BC4, AP1B1, STMN1, PPP3CB, AHSA1, XPNPEP1, PAPSS1, NNMT, RCN3, SOD1, SERPINA4, MGLL, ATOX1, YWHAE, MYH14, UBA2, CLIP1, NOP56, STT3A, ACTN2, SLK, CYFIP2, FLOT1, EEF1A2, ACTA1, DECR1, CRYAB, TMEM109, AFM, ARCN1, HMGA1, SGTB, GIT2, ATP2B4, PPP1R12A, LCMT1, PSMD12, UGDH, MAPK1, ALDH1L2, YBX1, TUBAL3, PCBP1, PRDX5, RPS29, GOLIM4, ETFA, SCAMP2, UGP2, CDH3, TARS3, SNRPG, PSMC2, PLIN3, EIF4B, IQGAP1, STAT2, PGAM4, PGM1, TP53I3, LGALS1, PAK2, FSCN1, CAND2, ATP5F1A, VDAC3, DAD1, YEATS2, CTSZ, QARS1, KLC2, MDH2, SLC25A6, SBDS, SLC25A31, PRAF2, RPL7A, ASMTL, UBC, PPP2R2A, MAGT1, HNRNPF, LAMP1, TUBA1C, GBP2, SRSF2, ECI1, SSB, SH3GL1, POR, STING1, RAB21, ACTC1, FH, H2AC18, HARS1, BOLA2-SMG1P6, EIF4G3, ANXA5, CAPZA1, PLOD3, ARL3, VPS35, GCDH, KCMF1, DDT, PPP2R1A, SPTBN1, HYOU1, DST, CAMK2A, ALDH2, SAR1A, STAT1, PFAS, PDLIM7, PSMA5, KIF5B, COPZ2, RPS3A, OPA1, MIA3, GDI2, PLS3, PPP1CB, RAB3GAP2, SBF1, ICAM1, CLCA1, LMAN1, DRG2, PTBP2, DIAPH1, COPG1, AHNAK2, ATXN2L, CTNNA1, CALU, ADSS2, PAFAH1B3, IARS1, MYL12B, UFL1, SRRM2, RUVBL1, TUBB4B, SERPINB6, TRAM1, TGM2, SARS1, JUP, AKR1C1, ERLIN1, RANBP1, GNAL, TMPO, DCTN2, TCEAL5, ARFIP1, COL18A1, EHD1, PPME1, NUDT5, RAB5C, CLIC6, PSMC4, BLVRB, HSD17B12, RPL37, PTMS, TRIO, MAT2B, SPARC, SH3BGRL, PSMB3, COL15A1, ECI2, HBD, EIF5, TSG101, COLGALT1, CDH23, PLOD2, TMED7-TICAM2, RPS24, PGRMC1, SRPRB, CPNE1, DDX10, UBE2L5, RANGAP1, NEB, SMARCA5, SH3KBP1, ZC3H15, LNPK, VMP1, ACLY, CLTB, FKBP7, NUCB1, TGFB1I1, LARS1, USP5, ARMC1, BTF3, FUBP1, UFM1, ARPC2, CCT5, MCM2, PPID, GOLGA3, SGSH, THBS1, ARFGAP2, KARS1, KIF1B, RPL30, ACTG1, ARL1, AHSG, CDC42EP2, RPL35, PDIA3, RPS28, PPP2CB, PMPCA, ANXA2, SLC8A1, OTOA, RAB1A, PPA2, CYCS, P4HB, RPL17, GNAQ, GIGYF2, TOR1AIP1, PNPLA6, ATAD3A, SDF4, C1QBP, CPT1A, STX4, DUT, EIF3H, GFPT1, NT5C2, PRDX2, FKBP1C, RAB3B, CCT2, NR4A2, MAP2K1, VIM, MAPK14, SETX, CUL4B, PRKACB, DNM1L, SERPINA7, PSMB7, PSMC5, HACD3, CNDP2, MYOM2, PEA15, LXN, CARM1, RRAS2, STOML3, CAPRIN1, RAB34, IDH2, CNPY4, LONP1, UTF1, DDX1, PTK7, EHBP1, RPS21, LIMA1, SEC24D, YAP1, TXNL1, VAMP3, RPS8, LDHAL6B, AARS1, GMFG, LHPP, FUBP3, RAD23A, ACTR1A, PITPNB, RPL27A, PTPN11, DNAJB11, OSTF1, TMSB10, NANS, HBB, TMSB4X, NPM1, ZFHX4, USP10, ZC3HAV1, TMED10, GNA14, UBA1, CSMD1, RPL29, HINT1, ELOC, TRIM22, TAX1BP3, EIF3J, SFXN3, STT3B, PSMD9, TFG, LAMC1, ATL3, AGFG1, NIPBL, MAP1B, ENO1, FERMT2, NEK6, RAP1B, SRSF1, STAM, HSPH1, PSMD14, TMED2, COTL1, DTYMK, HEXA, CCDC47, BAG3, PPIAL4A, PDGFRB, DDX3Y, TNS3, DYNLRB1, MAPRE1, LRP1, SCYL1, TNPO2, RPL22, HBG1, CLTA, LAP3, MTHFD1, GTF2I, VDAC1, MAP4, NAMPT, LAMTOR5, ARPC4, H2BC21, CNN3, RPL26L1, VASN, DBNL, SEPTIN11, CPQ, RAB2A, RAB5B, CAMK2B, TUBA1B, NEDD8-MDP1, RPS27, H2BC11, ATG7, RHOQ, PRDX4, EIF5A, LCOR, TPM3, ACTA2, PPIAL4F, VCP, CALM1, SPTAN1, RBBP7, RPL24, HLA-B, NME2, XPO1, HNRNPA1L3, RPL4, SLC3A2, ATP2A1, RPE, PPP2R5D, GET3, EEF2, GSPT2, PPIAL4E, ALDH4A1, SAMHD1, TUBA3E, ST13, STAT3, ATP6V1H, DYNC1I2, PCNT, MYH10, ACAT1, HMGB1, DTD1, HNRNPH1, GRHPR, CDC14A, INF2, GSDMD, SLTM, TOM1, PPFIBP1, SF3B3, NUCLEOLIN, CKAP4, HIP1, GARS1, CD9, ADIRF, PPP2R5C, OTUB1, EIF3C, PSMC1, RPS9, GORASP2, EIF1AX, AKR1C3, NONO, IGF2BP1, KNG1, ALDH16A1, ANP32B, RLF, MYDGF, H2BC15, SEPTIN6, MYO7B, H1-3, RPS4X, PSMD5, KPNB1, DDTL, TIMM44, TOMM34, EEF1D, MATR3, WDR44, SRPRA, RPN1, AK5, FBXW11, SMC4, CD47, CFL2, LMNA, B2M, RAB13, PABPC1L, H2BC5, TBC1D9B, SURF4, RFTN1, SRI, CCL21, RPN2, ITGAV, CCDC6, ZFYVE16, CRABP1, EWSR1, ADD3, KIF1A, NDUFS2, EIF3D, SH3BGRL3, MAPK3, UGGT1, INO80, TXNDC12, VAT1, NCAPH, PGK2, OR5A2, LRRFIP1, PSMD1, SRM, PSMA7, CALM2, NPTN, HADHB, SORBS3, ACTR3B, TES, TRIM28, CSE1L, CCT8, SQOR, FKBP4, RAB18, PSMD7, RPL19, DCTN1, TYMP, C4B, SNX12, H2AC14, RPLP1, RPL27, ABI1, PYGB, TALDO1, ITGA3, XRCC6, RPLP2, FKBP10, CUL4A, FGF2, FRMD8, ALDH9A1, RPS11, CACNA2D1, UBA6, ACADVL, LSM14A, A1BG, DNMBP, CCAR1, SEC23IP, IGF2BP2, ARFGAP3, MYO1E, PPP5C, PLOD1, GOT2, MFF, MAP1LC3B, EMC7, ARFGAP1, DNAJC9, MAP7D1, DPYSL3, RPL5, STXBP1, CTSC, GBP1, FLNC, ANP32A, SNX3, TXNDC17, EEA1, ESD, MBOAT7, UROD, YARS1, PLS1, FUS, NQO1, DARS1, ANXA6, PRKAA1, PON2, TMED7, HPRT1, GNA11, SUMO1, EHBP1L1, GANAB, PPA1, ENO2, YWHAG, DNAJA2, HBA2, PSMB2, TCEA1, USH2A, APEH, RPS19, PAFAH1B1, NDUFS7, PC, CYB5B, AP2A2, SEPTIN7, ATAD3B, ALDH18A1, PABPC1, COPB1, CFL1, TNS1, HSPA9, SWAP70, IMPA1, PSAT1, RPL31, MYH11, GBA1, CLTCL1, MAP1LC3B2, FN1, N4BP2, NDUFB5, HINT2, STRAP, OSTC, ANXA4, TCEAL6, UBA52, CLIC4, GPX1, CTBP1, RBM8A, PPARA, GMPPB, CARHSP1, SUB1, VAPB, ATP6V1B2, RPL14, SRGAP2B, SEPTIN9, RPS14, EIF3CL, MTHFD1L, COPG2, MFGE8, MPHOSPH8, PCK2, PRKCSH, HEBP1, METTL16, DPP3, RPS27A, PDIA6, NTPCR, PEX5, APEX1, PRDX6, ACTN4, CAVIN3, LMAN2, DSTN, C3, NNT, FAU, NDUFS8, ETF1, H2BC18, CAPG, RNPEP, CKB, RARS1, ARPC5, RNH1, LGALS9C, CLINT1, SEC23A, TEX264, YKT6, HNRNPA1L2, BTF3L4, TWF2, YWHAH, ACTBL2, LPP, NAP1L1, C12orf75, LMCD1, COPS8, CD59, SERPINC1, DEGS1, KRT9, SPTLC1, NDRG1, ALDOC, EIF2AK2, FAP, RBMS3, SET, RPL38, TPI1, GSTK1, PDIA4, PPIA, NES, ATP1A1, CTTN, HKDC1, KIF5A, TPX2, PCNA, CBX3, SF1, THOP1, EXOC8, SEC61A2, ITGB5, HNRNPD, FKBP9, CTSL, PFN1, PABPC3, CBS, HNRNPU, FARSB, TST, MT-CO2, CABIN1, PCMT1, PA2G4, ENAH, PARK7, PCBP3, HNRNPR, RPS15, TUBB6, PABPC5, SND1, DBN1, P4HA1, KLHDC7B, CFAP100, LPXN, FHL1, CCT4, SEPHS1, HNRNPAB, AKR1C4, H1-1, XRCC5, FARP1, TWF1, GPD2, HDGFL2, BSG, EMD, RHEB, ACTB, LMF2, PCBP2, ANXA1, ITIH2, TLN1, PSMD13, HSPD1, CAD, RAC1, TOLLIP, HNRNPDL, PGAM2, SAR1B, SNX1, G6PD, SRSF8, HSP90AB1, ACTG2, TMEM263, TPBG, RRBP1, PRKAR1A, COX5B, UBB, OXCT1, HGS, PPP4R4, APOC3, NEDD1, PPP1R7, ACADM, HDGF, HADH, CRK, SRSF6, RHOG, DPYSL2, NIBAN2, IMPDH2, CDC37, RNF168, NACA, PABPC4, TSPAN4, ZYX, PRKDC, HSPB6, HSDL2, IDH3A, SELENOF, LAMB2, CSNK1G1, GAPDH, PSMD11, MSH6, WARS1, LAMB1, CDC42EP3, PDHB, TXN2, GAA, PPP2R2B, NIPSNAP1, PPIAL4H, SERPINE2, FNDC3B, RAB6B, AKR1B1, UACA, MYO1D, RCN1, PLXNB2, ERGIC1, SPAG9, HEXB, CNP, HNRNPK, ARHGDIA, AK2, RPL39, EPS15, NR1H3, METAP2, COMT, S100A6, ADSL, CPNE3, ASPH, G3BP1, RPL23A, SLC16A3, NAPRT, ITGA5, COL1A1, JPT1, ADD1, GNS, S100A4, TUBB, PSMD4, PLBD2, PRCP, DDX19A, ERBIN, ILK, AFP, CDC42BPA, RDX, USP14, TSBP1, VNN1, MYL12A, PAICS, MYL6B, YIF1B, RAB8A, PDLIM5, HIVEP1, EHD4, ADH5, TDRD6, ABCA13, GATD3, PSMA8, IPO5, UIMC1, DNAJC10, RHOC, HDLBP, ATP2A3, RAP1GDS1, ARPC4-TTLL3, UQCRFS1, WASHC2C, RALA, SERPINF1, TMED9, SREBF2, EIF2S3B, AQP12B, PRKACA, RPS10, EIF5A2, TOR1AIP2, PSMB6, CRABP2, IFITM1, RPS2, SHANK2, AIP, PDCD6IP, SGO2, CAP2, CNN1, NSDHL, RPL9, FAM114A1, AGPS, CAP1, CHCHD3, CCT3, VCL, CTSK, TAGLN, BASP1, COL5A2, EIF3G, DNAJA4, EIF4A1, RPL36A-HNRNPH2, SRGAP2, AP3B1, ASAH1, ACOT7, LAMB3, XIRP2, COPB2, GABARAPL1, GLS, SEC63, HSPB1, PARVA, RPS20, ANXA13, PGD, AKAP12, ITIH3, TUBA3C, H2BC9, CAMK2D, PTGS1, PGK1, MVP, DBI, NFKB2, UTRN, PLEKHO2, STOM, PRUNE2, TUBA1A, CYFIP1, LDHC, IRS4, COL6A2, YWHAZ, LDHAL6A, SLIRP, PRSS3, XPNPEP3, HDAC7, MYH9, RAN, TPT1, PALM2AKAP2, SPART, MCM3, SERPINB12, VASP, DNAJC8, ECPAS, SLC12A4, BEND6, RAC3, HLA-A, SSBP1, MAP2K3, ABHD14B, CAV1, RPS17, C1orf198, POLR3B, SEL1L, HK1, VTA1, ASAP2, FLNB, CLTC, ATP5F1C, OGA, SEC22B, SFXN1, RAB2B, RUVBL2, PIP4K2B, H2BC14, YTHDF2, AKR1A1, RTN4, TARDBP, HBE1, PIN1, HSPE1-MOB4, RAB1B, DEK, LAMTOR3, PICALM, LTA4H, RNF167, YWHAB, GMPPA, PYGL, ACP1, APOL2, PPP2R1B, NRAS, EHD2, MYO1C, ADK, PSMA2, MCM7, ARF3, RPL22L1, RPS18, CUTA, UBE2L3, FRY, PAMR1, MYOF, PAPSS2, ZMYM6, FKBP11, LGALS8, BCAP31, PDLIM2, CNOT12, AP3D1, RAPH1, LGALS9, RWDD1, TXN, PTGES3L-AARSD1, EIF4A2, UBAP2L, EXOC1, KHSRP, HSD17B10, ST8SIA5, NAE1, IDH1, AK1, SYNCRIP, CORO1B, SEC24C, PGRMC2, PHPT1, GOLGA5, NDUFB3, SEC13, RPS16, H2BC12L, ARF6, GUK1, RPL18A, GNPDA1, RBM3, PCYT1A, IGF2BP3, SCAMP4, LNPEP, FBLIM1, SHMT2, ROCK2, PRDX1, ECH1, GMPS, TUBB2B, GPX8, ANXA11, MYL9, RPLP0, TARS1, NSUN2, CYB5R3, TSC22D2, ACAA1, SEC61A1, CCDC50, MRC2, HP1BP3, LAMP2, SHMT1, HSPA5, MACF1, RIC8A, GLRX, BAG2, NAA15, NARS1, BOLA2B, F3, RPS5, APPL2, DNM3, UAP1, SEPTIN2, SH3GL2, PDCD4, HERC4, CTNND1, RPL28, NUDC, TAGLN2, FMC1-LUC7L2, PGAM1, TOM1L2, AP2B1, SERPINH1, RPS25, ACO1, KRT7, CARS1, TMEM165, SUMO4, COX5A, SEC23B, PDXK, RAD23B, LASP1, COPA, HNRNPA2B1, LRPAP1, RPL12, PFKP, TSN, ARF5, DYNC1LI2, LCP1, ILF2, IPO7, CSNK2A3, TPM4, ALCAM, HSPA12A, MYO9A, CTSA, CTSD, STMN2, BAX, CAST, GLG1, CD44, SUMO2, RPL11, MDH1, MAGED2, ELOVL1, SLC75A1, IKBIP, NDUFS6, SPCS2, RPL6, FLNA, PSMD6, EIF3B, HELLS, APBB1IP, SYNJ1, UBQLN2, NUTF2, SUN2, CPPED1, HNRNPA1, SEC31A, GSTP1, IMMT, SUMO3, LGALS3, FRG1, PAK3, WASHC5, TNPO1, STX7, CCDC124, RPL26, SLC4A7, SCP2, AQP12A, CTSB, MMS19, TXNRD1, CSNK2A1, TBC1D5, GLIPR2, PFDN2, MSN, CAPZA2, GFUS, ARAP2, DNPH1, RPL8, H1-5, ARPC1B, RANBP6, AHCYL1, PBDC1, MYO1B, RPSA, ATIC, STX5, BZW1, FAH, GPI, FAT2, PXN, OAT, DNPEP, UFD1, ARPC3, FER1L5, ASPSCR1, TTN, SNX18, SLC25A24, PPIAL4C, PSMA3, FKBP2, TMEM43, KLC1, ASNS, TPM2, PRDX3, RPL10, MAP2K2, LDHA, APRT, DDX19B, SUCLG2, TAF15, AHNAK, CIRBP, PYCR1, DNAJA1, ADGRG2, NUCB2, NAGK, GSPT1, DDB1, CHID1, PKD2, IQANK1, SRP54, COXFA4, SRSF7, SLC1A5, SSR1, ATP5PO, FAHD1, CS, NUCKS1, GALK1, MYL6, PZP, GLB1, SIX5, ENPP1, AKR1C2, IAH1, WDR1, HSPA2, PHB1, DDRGK1, GYG1, H2BC17, LGALS12, ATP5F1B, YWHAQ, PGLS, SRP9, UBXN6, NMT1, CD63, TPD52L2, ATP2A2, KHDRBS1, PHGDH, GALNT2, LGALS4, NT5E, EEF1A1, SEC61B, PKIG, CAPZB, ANP32E, HSPA1B, COL12A1, RPS10-NUDT3, HBG2, UBE2M, ACO2, BLVRA, IFITM3, PTGIS, BCCIP, FAM114A2, COL3A1, TBCB, HSPA4, MCM4, UBE2K, EIF5AL1, EIF3A, RPS15A, SCO1, ARSA, RPL13, DDX5, FYCO1, RAB6D, PRKCA, DFFA, NDUFV1, ELOB, ARL6IP5, WRNIP1, LARP1, SDHA, PTTG1IP, RAB10, RPS6, PRMT5, STOML2, PITRM1, SELENOH, RAP1A, COPZ1, ENO3, CRYZ, SSR4, TUFM, RGS7, RTN3, HSP90B1, CNN2, TPP2, CEP170, CAPN1, GBE1, AIFM1, RPL34, MAPK9, TCEAL3, OXSR1, CUL2, PSMB4, MTDH, OGDH, CERS2, ALAD, PPARD, TCP1, RPS27L, ARHGAP1, H2BC26, ATP5F1D, CBR1, PDAP1, NCKAP1, VARS1, NAPG, PAK1, PCYOX1, PSME2, PARP1, TSC22D1, SCARB2, BRCA2, MICAL1, SRSF5, ITGA2, NAV2, ACTR3C, EPHX1, RBM39, TXNDC5, DDX3X, DIP2B, KYAT3, GOPC, GOT1, DHX15, TRIP10, GLUD2, PSMA4, RCN2, STIP1, MTPN, ZNF292, AMPD2, CLPTM1L, PRKAA2, DDAH1, RHOA, TMOD3, CANX, HEBP2, ACTL9, EIF4H, RAB7A, NCEH1, GSS, RPS26, SERPINB1, NAP1L4, PUF60, EIF2S3, RBM23, PPM1F, CNPY2, UBA5, PPIAL4D, CTPS1, DDX39A, SRGAP2C, ALMS1, SEC11A, LRRC47, GLO1, SNX2, RPL15, A2M, RPS7, CSTB, ACAA2, CMPK1, CDC42, RPL32, SUCLG1, DUS4L-BCAP29, AP2M1, MSRB3, PPP3CA, YBX3, P3H1, S100A11, PSMD3, PNP, PSMD2, KANK2, PPP6C, RALB, RPS13, ATP6V1A, RAB6C, TSNAX, PAFAH1B2, STRBP, ACBD3, SSR3, GCC2, SPG11, TM9SF3, ARHGEF2, HACL2, EIF3F, CAPN2, GALNT14, HUWE1, HSP90AA1, ILF3, RARS2, H1-10, U2AF1, SCAMP3, HNRNPUL1, AARSD1, GCLM, NBAS, DNAH8, CCT7, YIPF3, ECHS1, RPL10L, VBP1, DIS3L2, CSPG4, GJA1, H2BC13, PRPSAP1, NRIP1, EIF1AY, PHB2, ACTR2, LGALS9B, PPIC, PYCR2, OLA1, RAB5A, ANPEP, UBE2N, EPB41L2, TBL2, KRT10, CALD1, RAB28, HMGB2, ERO1A, COL1A2, XPOT, TTYH3, RPL10A, IARS2, CALR, SFPQ, NIBAN1, GCN1, RTCA, NASP, SLC7A1, PPIB, AIDA, ZGRF1, CENPT, PFKL, UBR4, RPL3, DNM1, KTN1, LMNB2, CARD14, DDOST, ACSL4, H2BC12, HNRNPH2, GRSF1, C11orf58, ITIH4, ASL, PSMC6, COPS2, ATP6V1B1, CSRP2, RAB6A, HIBADH, ALDH1B1, MPST, ATP5MF-PTCD1, LMO7, PPP2R2D, PURA, ESPL1, NCLN, CLIC1, U2AF2, CAVIN1, AHCY, ARF4, FKBP1A, FTL, DRG1, PSMB5, RNF123, UBN2, GFPT2, WASHC2A, HSPE1, P3H3, BLMH, LUC7L2, ENDOD1, AIMP1, FABP5, CCT6A, GC, MOB1B, DLST, PRMT1, MCTS1, MLEC, ETFB, RPL36A, DDX17, TUBA3D, SUGT1, SETSIP, MAP1A, GAPDHS, DAZAP1, ASS1, RPL7, PRKAR2A, HADHA, DIS3, RPL21, ACTR3, ATG3, FKBP3, HBZ, CAND1, ATP1B3, IQSEC2, SARNP, ERLIN2, GBF1
